Gene lists read by software from the paper's tables and supplementary files (Rummagene). Names were converted to human gene symbols, whatever the organism studied; row order is not kept.

Genes (8): FXN, TTR, LAMP2, GLA, FHL1, GAA, PTPN11, PRKAG2
Column: ijms-22-10401.nxml--Gene
Caption: complex syndrome, then it is appropriate to expand the panel to other non-sarcomeric genes (**Table 2**)  Non-sarcomeric genes associated with HCMPRKAG2LAMP2GLAFHL1TTRGAAPTPN11FXN

Paper: PMC8509044
